Paper: PMC3096970
Gene lists read by software from the paper's tables and supplementary files (Rummagene). Names were converted to human gene symbols, whatever the organism studied; row order is not kept.

Column: bcr2721-S4.DOCX-0-Methylation_levels_of_18_genes_from_pairs_of_normal_and_malignant_breast_tissues; bcr2721.nxml--Gene
Caption: loci were conducted in an independent cohort of 187 normal/breast cancer paired samples encompassing **4**  Additional file 4Table S4. Methylation levels in tumors and adjacent tissues  Click here for file
Genes (11): HOXA9 NPY CAVIN3 SPARC SOX17 TAL1 FGF2 HS3ST2 VAMP8 CD40 RASSF1

Column: bcr2721-S1.XLS-Table_S1-Unnamed_1
Caption: For the methylation analysis, **1**  Additional file 1Table S1. PCR primer and sequencing primer sequences and PCR conditions  Click here for file
Genes (12): SOX1 SPARC FGF2 CAVIN3 CD40 HOXA9 SOX17 HS3ST2 TAL1 TNFRSF10D NPY JAK3
